Paper: PMC8109396
Source: Rummagene, which extracts columns of genes from supplementary tables. Genes are given as human symbols even where the study used another organism, and not in the table's order.

Column: v1.xml-Table_1-Protein
Genes (8): DDX6 CAPRIN1 PARP1 G3BP2 UHRF1 GAPDH G3BP1 AK2
